Paper: PMC12809548
Gene lists read by software from the paper's tables and supplementary files (Rummagene). Names were converted to human gene symbols, whatever the organism studied; row order is not kept.

Column: ao5c06991_si_001.pdf-83-Unnamed_0
Genes (17): RPS29, RPS21, RPS28, RPS23, RPS20, FAU, RPS24, RPS16, RPS25, RPS15, RPS19, RPS18, RPS27, HTR1E, RPS17, RPS26, RPS13
